Paper: PMC9837045
Source: Rummagene, which extracts columns of genes from supplementary tables. Genes are given as human symbols even where the study used another organism, and not in the table's order.

Column: 42003_2022_4388_MOESM5_ESM.xlsx-Fig_3left_S7-Data_Figure_3b-c_left_TGFb1-SiR-d12_Surface_binding_on_COS-7_cells; 42003_2022_4388_MOESM5_ESM.xlsx-Fig_3right_S8-Data_Figure_3b-c_right_BMP9-SiR-d12_Surface_binding_on_COS-7_cells
Caption: corresponding author upon request. Uncropped and unedited blot/gel images are shown in (Supplementary Fig. **1**)  Supplementary Data 1
Genes (10): TGFBR2 BMPR2 BMPR1A ACVR1C ACVR1B ACVR2A ACVR2B TGFBR1 ACVR1 BMPR1B
